Source: Rummagene, which extracts columns of genes from supplementary tables. Genes are given as human symbols even where the study used another organism, and not in the table's order.

Genes (8): ACADM ACOX1 FADS2 FASN FBP1 FBP2 ME1 SCP2
Column: main.nxml-Table_2-Canonical_Pathway_P-Value

Paper: PMC10995914
